Paper: PMC10683361
Gene lists read by software from the paper's tables and supplementary files (Rummagene). Names were converted to human gene symbols, whatever the organism studied; row order is not kept.

Column: 12872_2023_3603_MOESM1_ESM.xlsx-Supplementary_Table_2-Supplementary_Table_S1_Expression_matrix_of_218_ferroptosis-related_genes_extracted_from_GSE116250_dataset
Caption: data of 218 ferroptosis-related genes [22] from the GSE116250 dataset was extracted (Supplemental Table **S1**)  Supplementary Material 1
Genes (215): ABCC1, ABCC5, ACO1, ACSF2, ACSL1, ACSL3, ACSL4, ACVR1B, ADAM23, AGPS, AKR1C1, AKR1C3, ALOX12, ALOX12B, ALOX15, ALOX15B, ALOX5, ALOXE3, AR, ARF6, ATF2, ATF3, ATF4, ATG5, ATG7, ATM, BAP1, BCAT2, BECN1, BEX1, BMAL1, BRD4, BRD7, CA9, CAMKK2, CAV1, CBS, CCDC6, CD44, CD82, CDC25A, CDH1, CDKN1A, CDKN2A, CDO1, CHAC1, CHMP5, CHMP6, CIRBP, CISD1, COPZ1, CP, CPEB1, CS, CYB5R1, DDR2, DECR1, DHODH, DLD, DNAJB6, DPP4, ECH1, EGFR, ELAVL1, ELOVL5, EMC2, ETV4, EZH2, FABP4, FADS2, FH, FTH1, FTL, FXN, FZD7, G6PD, GALNT14, GCH1, GCLC, GDF15, GJA1, GLRX5, GOT1, GPX4, GSK3B, GSTM1, GSTZ1, HELLS, HIF1A, HMGB1, HMOX1, HSF1, HSPA5, HSPB1, IDH1, IDH2, IFNG, IL1B, IL6, IREB2, ISCU, KDM3B, KDM4A, KDM5A, KDM5C, KDM6B, KEAP1, KIF20A, KLF2, KLHDC3, LAMP2, LCN2, LIFR, LONP1, MAPK1, MAPK3, MAPK8, MDM2, MDM4, MEF2C, MICU1, MPC1, MT1G, MTDH, MTF1, MUC1, MYB, MYCN, NCOA4, NEDD4, NEDD4L, NF2, NFE2L2, NFS1, NOX4, NQO1, NUPR1, PANX1, PAQR3, PARK7, PDK4, PDSS2, PEBP1, PEX10, PEX12, PEX2, PEX3, PGD, PHKG2, PIEZO1, PIR, PLA2G6, PML, POR, PPARA, PRDX6, PRKAA1, PRKAA2, PRKCA, PTGS2, PTPN18, PTPN6, QSOX1, RARRES2, RB1, RBMS1, RPL8, RRM2, SAT1, SCD, SIAH2, SIRT1, SIRT3, SIRT6, SLC11A2, SLC16A1, SLC1A5, SLC25A28, SLC39A7, SLC7A11, SMG9, SMPD1, SNCA, SOCS1, SOX2, SQSTM1, SRC, SREBF1, SREBF2, STAT3, STK11, SUV39H1, TF, TFAM, TFAP2A, TFRC, TGFBR1, TLR4, TMBIM4, TNFAIP3, TP53, TP63, TRIB2, TRIM26, TRIM46, TSC1, TYRO3, USP11, VCP, VDAC2, WWTR1, YAP1, YTHDC2, YY1AP1, ZFP36

Column: 12872_2023_3603_MOESM3_ESM.xlsx-Supplementary_Table_3-Supplementary_Table_S3_Expression_matrix_of_215_autophagy-related_genes_extracted_from_the_GSE116250_dataset
Caption: autophagy balance during MIRI. Thus, the microarray data of 215 autophagy-related genes (Supplemental Table **S3**)  Supplementary Material 3
Genes (215): AMBRA1, APOL1, ARNT, ARSA, ARSB, ATF4, ATF6, ATG10, ATG101, ATG12, ATG16L1, ATG16L2, ATG2A, ATG2B, ATG3, ATG4A, ATG4B, ATG4C, ATG4D, ATG5, ATG7, ATG9A, ATG9B, ATIC, BAG1, BAG3, BAK1, BAX, BCL2, BCL2L1, BECN1, BID, BIRC5, BIRC6, BNIP1, BNIP3, BNIP3L, CALCOCO2, CAMKK2, CANX, CAPN1, CAPN10, CAPN2, CAPNS1, CASP1, CASP3, CASP4, CASP8, CCL2, CCR2, CD46, CDKN1A, CDKN1B, CDKN2A, CFLAR, CHMP2B, CHMP4B, CLN3, CTSB, CTSD, CX3CL1, CXCR4, DAPK1, DAPK2, DDIT3, DIRAS3, DLC1, DNAJB1, DNAJB9, DRAM1, EDEM1, EEF2, EEF2K, EGFR, EIF2AK2, EIF2AK3, EIF2S1, EIF4EBP1, EIF4G1, ERBB2, ERN1, ERO1A, FADD, FAS, FKBP1A, FKBP1B, FOS, FOXO1, FOXO3, GAA, GABARAP, GABARAPL1, GABARAPL2, GAPDH, GNAI3, GOPC, GRID1, GRID2, HDAC1, HDAC6, HGS, HIF1A, HSP90AB1, HSPA5, HSPA8, HSPB8, IFNG, IKBKB, IKBKE, IL24, IRGM, ITGA3, ITGA6, ITGB1, ITGB4, ITPR1, KIF5B, KLHL24, LAMP1, LAMP2, MAP1LC3A, MAP1LC3B, MAP1LC3C, MAP2K7, MAPK1, MAPK3, MAPK8, MAPK8IP1, MAPK9, MBTPS2, MLST8, MTMR14, MTOR, MYC, NAF1, NAMPT, NBR1, NCKAP1, NFE2L2, NFKB1, NKX2-3, NLRC4, NPC1, NRG1, NRG2, NRG3, P4HB, PARP1, PEA15, PELP1, PEX14, PEX3, PIK3C3, PIK3R4, PINK1, PPP1R15A, PRKAB1, PRKAR1A, PRKCD, PRKCQ, PRKN, PTEN, PTK6, RAB11A, RAB1A, RAB24, RAB33B, RAB5A, RAB7A, RAC1, RACK1, RAF1, RB1, RB1CC1, RELA, RGS19, RHEB, RPS6KB1, RPTOR, RUBCN, SAR1A, SERPINA1, SESN2, SH3GLB1, SIRT1, SIRT2, SPHK1, SPNS1, SQSTM1, ST13, STK11, TBK1, TM9SF1, TMEM74, TNFSF10, TP53, TP53INP2, TP63, TP73, TSC1, TSC2, TUSC1, ULK1, ULK2, ULK3, USP10, UVRAG, VAMP3, VAMP7, VEGFA, WDFY3, WDR45, WIPI1, WIPI2, ZFYVE1

Column: 12872_2023_3603_MOESM2_ESM.xlsx-Supplementary_Table_2-Supplementary_Table_S2_15_ferroptosis-related_DEGs
Caption: and the results were visualized by a volcano map and clustering heatmap (Supplemental Table **S2**)  Supplementary Material 2
Genes (12): BMAL1, CBS, CDKN1A, DPP4, FABP4, FZD7, HSPB1, IDH1, IL1B, IL6, KLF2, ZFP36
